Source: Rummagene, which extracts columns of genes from supplementary tables. Genes are given as human symbols even where the study used another organism, and not in the table's order.

Genes (8): ALKBH5 YTHDF2 METTL14 METTL3 YTHDC2 WTAP FTO YTHDF1
Column: fsurg-09-819335.nxml--Unnamed_1
Caption: cancer (70–73), CCA (75, 76), GC (63–66, 77–82), pancreatic cancer (83–86) and CRC (87–91) (**Table 1**)  The roles and mechanisms of the m6A modification in digestive system tumorsMETTL14METTL3YTHDF2YTHDF1WTAPFTOALKBH5YTHDC2eIF3

Paper: PMC8831730
